Paper: PMC4561962
Gene lists read by software from the paper's tables and supplementary files (Rummagene). Names were converted to human gene symbols, whatever the organism studied; row order is not kept.

Column: srep13904.nxml--Cytokines
Caption: IFNγ were all down-regulated in plasma from ApoE/mdx mice compared to the ApoE mice (**Table 1**)  Cytokine levels in plasma from ApoE and ApoE/mdx mice on a high-fat diet (n = 28 for both genotypes)ApoEIL-2IL-4IL-5IL-6IL-10IL-12p70IL-13IL-17IFNγTNFα
Genes (7): IL10, IL13, IL17A, IL2, IL4, IL5, IL6
